Paper: PMC5541389
Gene lists read by software from the paper's tables and supplementary files (Rummagene). Names were converted to human gene symbols, whatever the organism studied; row order is not kept.

Column: v1.xml-Table_2-Gene_N_381
Genes (14): APC, ATM, BARD1, BRCA1, BRCA2, BRIP1, CHEK2, MLH1, MSH2, MSH6, NBN, PMS2, PTEN, RAD51C

Column: v1.xml-Table_4-Gene
Genes (10): APC, ATM, BARD1, BRCA1, BRCA2, BRIP1, CHEK2, NBN, PTEN, RAD51C
